Paper: PMC11880484
Gene lists read by software from the paper's tables and supplementary files (Rummagene). Names were converted to human gene symbols, whatever the organism studied; row order is not kept.

Column: 262_2025_3985_MOESM1_ESM.pdf-1-Antibody
Genes (7): NCAM1, ASCL1, TIGIT, YAP1, POU2F3, NEUROD1, INSM1
